Paper: PMC6403160
Gene lists read by software from the paper's tables and supplementary files (Rummagene). Names were converted to human gene symbols, whatever the organism studied; row order is not kept.

Column: fendo-10-00083.nxml--Unnamed_0
Caption: Food deprivation has been shown to regulate the secretion and expression of appetite-regulating hormones. **Table 2**  Effects of fasting periods of different duration on the circulating levels and the mRNA expression of the main appetite-regulating hormones in several fish speciesNPYAgRPPOMCCARTOrexinMCHNesf-1GhrelinCCKPYYLeptin
Genes (6): CARTPT CCK NPY PMCH POMC PYY
